Paper: PMC7885450
Gene lists read by software from the paper's tables and supplementary files (Rummagene). Names were converted to human gene symbols, whatever the organism studied; row order is not kept.

Column: 12882_2021_Article_2262.nxml--Participant
Caption: Table **2**  Characteristics of the participantsD1D2D3D4D5D6D7D8D9D10
Genes (6): ACKR2 MAB21L3 UBA7 DIO2 DIO3 CENPX
